Paper: PMC11582264
Source: Rummagene, which extracts columns of genes from supplementary tables. Genes are given as human symbols even where the study used another organism, and not in the table's order.

Column: 12672_2024_1547_MOESM6_ESM.xlsx-Sheet1-Unnamed_1
Genes (43): BCL6 CCL2 CCR7 CCR8 CD163 CD19 CD2 CD3D CD3E CD68 CD79A CD86 CD8A CD8B CTLA4 FOXP3 GATA3 GZMB HLA-DPA1 HLA-DPB1 HLA-DQB1 HLA-DRA IL10 IL13 IL17A IL21 IRF5 KIR2DL1 KIR2DL3 KIR2DL4 KIR2DS4 KIR3DL1 KIR3DL2 KIR3DL3 LAG3 MS4A4A STAT1 STAT3 STAT4 STAT5A STAT5B STAT6 VSIG4
